Paper: PMC10836641
Source: Rummagene, which extracts columns of genes from supplementary tables. Genes are given as human symbols even where the study used another organism, and not in the table's order.

Column: v319.xml-Table_2-Gene_Symbol
Genes (16): RGMA, HHLA2, BEND4, KDM4A, FURIN, CNIH3, PTPRF, PARVA, PITPNM3, APBB2, STAB2, KCNG2, KCNC1, FUT8, OPRM1, LRRIQ3
